Paper: PMC7614190 (part 2 of 2)
Source: Rummagene, which extracts columns of genes from supplementary tables. Genes are given as human symbols even where the study used another organism, and not in the table's order.

Column: EMS157168-supplement-Supplementary_Tables_1_7.xlsx-Supplementary_Table_4-Unnamed_11
Caption: IFN-γ induced activation of bivalent MHC-I genes (Fig. 1b/c, Extended Data Fig 2a/b & **Supplementary Tables 1–3**)
Genes (1104): SEMA6A PTPRB C14orf132 INHBA STEAP1 POU3F2 NOX5 EGFLAM P3H4 UTS2 SSX3 CLPSL2 BEGAIN SYTL5 PPP1R3F SRGAP3 DLK2 RFTN1 SPECC1 FAM110B NRP1 BMP8B CACHD1 RIMS3 SYT2 PLEKHG3 MOCS1 C3orf52 GPRC5C EBF1 SLC9A2 CNKSR3 GLYCTK TMCO4 RGS16 NOTCH2 SLC29A4 SLC44A1 SLC13A4 ZSWIM5 SCARA3 CACNA2D2 SUGCT PODXL2 HBB VSIG2 ACOT11 MYBL1 RTL6 SDC3 ATP2B4 TBC1D8 DCT VASH2 SH3PXD2B FITM2 TRNP1 BBS2 ZBTB9 SLC7A2 ZNF462 PLCE1 CLCN4 MOSPD1 MAF INHA FRY CDC42EP1 SCIN PARD6G TPD52 SOX8 IKZF2 NR3C1 CAMK4 TST ASGR1 AK9 ACP6 ANK2 PNCK DPYSL5 COL11A2 TBC1D32 ASPHD2 CEP112 LIFR RAI2 ALDH4A1 ARHGEF28 TBC1D30 TIMP3 GJC1 SLC1A3 PRRX2 HEG1 SYNE2 PHLDA1 ABLIM1 MYOM2 LGALS3BP TP53I11 C12orf56 CPT1A JAKMIP3 RAVER2 LRP4 PLA2G2C HOXA5 CCDC92 C19orf81 GDA PRDM11 FBLN5 MAP3K1 SOD3 TCEAL9 FBXO16 CDK5R2 GAA CAV1 DMC1 NOVA1 DOCK5 DYNC1I1 NKX3-1 NCF4 AFAP1 HEYL SLC5A11 TMC7 LITAF TMEM176B LRRC20 NEK6 MSRA HLA-DPB1 FOXC1 SOX21 MAGEC1 NECTIN1 PSMB9 FOXN3 AKAP6 CGN TMSB10 SHROOM2 TNFRSF19 ATP6V1G2 TENM3 NLRC5 CHI3L2 TIMP4 AMOTL2 RAPH1 ASB9 SGCE PRKN RBFOX3 ZNF827 MICU3 LCP2 EMX1 HS6ST1 COL27A1 DLL3 KCNN1 LRRK1 OAS3 DUSP9 DENND2C COL9A1 RIMS4 MLXIPL ARHGEF10L SRRM3 PLAG1 P2RX6 NRTN PALD1 SLC30A4 SEC14L5 FHL1 MYLK PPP2R2C SLC22A23 DTX3L EPHA8 PAQR5 ASTN2 PCK1 TEX11 INAVA GLIS3 UPK1B SGIP1 NRCAM MYO5A MTUS1 PLCG2 DPY19L2 ZNF703 PKD2 TRPM2 TANC1 TOX2 ST3GAL1 HDGFL1 ZNF595 KIAA1549 PDE7B C12orf75 EPB41L4A TMCC3 TNFAIP3 FHOD3 FOXO6 CLMP COL1A1 ANTXR1 FEV SFRP1 TCEAL4 IL17RD KCNJ12 CPN1 TSC22D1 FOXD2 KCNMB4 MORC4 DUSP4 EIF4E3 KCNH4 SERGEF THEM6 ANXA6 RAB3B MBNL3 PAGE1 MAGI3 HOXA11 CKAP4 SLC16A6 GNB5 PPP1R14C PLEKHA7 TMEM218 DNAAF4 DZIP1L ERRFI1 MT1F KLHDC8A VASH1 ETNK2 SCN8A HOXA13 FAXC MYO1B PROX1 SYNGR1 FIBCD1 TRABD2A FBXO32 SNTA1 GXYLT2 PASD1 MT1A PDE11A FZD3 TFPI2 BARHL2 IQCK ST3GAL6 UBE2E2 SEMA4C HACD1 EMP2 PDPN PADI4 MAPK4 DLK1 RASSF8 MARK1 MCOLN2 CCDC102A UTRN SMAD9 APBA1 ANO1 NDRG4 IFFO2 NTNG2 MGAT4A PTPN13 SSX1 RPRML MYH9 SLC5A5 NR3C2 ZNF618 FNDC4 ELOVL2 TCEAL5 ZBTB7C CEP164 TLN2 ALDH3A2 PHGDH GSDME NKD2 PLEKHA4 RPH3A FAM107B SIAE IGSF1 CXADR SPSB1 ADGRD1 CAPN5 CREB5 ATXN1 TIMP2 SLC25A34 SLC18A2 ARHGAP23 FBLN2 ADRA2C TPM1 RGMA C1orf226 SOX13 COLGALT2 IGF1R SLC19A3 TMSB15B TCF7L1 CDK20 ABHD17C FARP1 CCDC40 ADRB1 TTC9 PLN FAM167A GRK3 MN1 RASA4 KCTD1 TMEM100 ZBTB18 SLC9A7 CNTNAP3B SIK1 VSTM4 TBX2 ARHGEF4 PIK3IP1 PPP1R1A CNFN UNC5B CYP26B1 MARCHF2 CACNA1A TBC1D8B COL6A2 GPRC5B ALS2CL WNK3 GPC1 EEPD1 ACACB GNG7 FAM9B KIF26A KAZN FGFR1 CCDC3 NCAM1 TRPM6 NGEF IGFBP7 KIAA0930 MGAT3 TJP2 ALDH1A3 C1orf21 CYP4F22 NEURL1B TSPAN9 CHRD STK33 NTSR1 CUEDC1 TTC39B CD276 EFNB2 PLLP FAM43B JPH3 JAKMIP1 PCYT1B KLHL25 HBA2 PDE4B LGI2 LDLRAD3 RALGAPA2 NXPH4 FABP6 MRAS YAP1 INSR FERMT2 SERPINE2 WNT10A UPP1 KIT CDKL5 TMEM198 RETREG1 AK7 DPYSL2 NEURL1 DNMT3L DAB2IP SCN5A SYNPO CARMIL1 MAPK8IP2 PTPRS GOLGA7B KCTD17 PCBP3 OGDHL SLC35F1 ATP8A2 FOXN4 NALF1 CHN1 SMARCD3 WASF3 TCF15 CITED1 CCND1 ACSBG1 PGBD5 CALD1 PLEKHA1 DLX3 SCGN MYH6 HOXD8 PDGFA OSBPL6 CYP26A1 SLC36A4 PRR5L ESR2 PCDH1 SOBP CRIM1 CAMK2N1 HEY2 CECR2 HES2 SNCAIP FRMD4B RASSF2 RPP25 LZTS1 FAM171A1 RAB17 NR5A2 TVP23A GREB1L PRKCE JAZF1 VDR MAGI1 GABRD CD83 ZNF697 SEMA4D WWC3 RALGPS1 CORO2A DZIP1 ARHGAP10 USH1G ENOX2 RNF207 CFAP74 HVCN1 FAM50B TANC2 APOBEC3G COL6A1 FOXP1 PADI3 PRUNE2 CNNM3 FAM78B RAP1GAP2 PARP11 HOXC10 DSE CDC42EP3 KLF12 TAP1 WLS NEB RBMS1 EEF1A2 IFI27 NKAIN1 TMEM54 FTCDNL1 EIF3L GATA3 HECW1 IL23R BEX4 ADGRG6 SAMD5 PALLD ARHGAP29 SORBS2 UBE2L6 ATRNL1 PRSS50 TMEM65 IGFBP5 HLA-B NAV2 MELTF SSUH2 HLA-DOB BIRC3 C1orf198 RNF125 DPF3 ZBTB16 TSPAN33 RTL5 UST EMID1 RAB9B EBF4 DHRS9 PGAP1 KCNQ2 PBX3 ADPRHL1 CPLX1 ZNF488 SYNE3 SYN2 ACTN2 TCEAL7 ERO1B LMF1 PNPLA3 ZNF608 BMAL1 TC2N USP18 ARHGEF6 ANKS1B HOXD13 TBC1D16 PPM1L AKAP12 ITGA6 FAM222A IL4R LRP2 DISP1 LYST EDARADD HOXC8 FYB1 OPTN P2RX5 NBL1 GNAO1 GPR157 HOMER2 NMNAT3 TXNRD3 TSPAN32 SP6 APBB2 COL21A1 CFAP95 FGFR2 RBM47 KCTD12 BCAS1 TRIM2 IRF1 FMO4 CD44 ACTL8 APOL6 LAMA2 CNRIP1 ZDBF2 POTEI ZFPM1 COL1A2 MSI1 CCDC110 CRACD ATP8A1 NRIP3 TNFRSF21 ULBP1 TMEM145 ILDR2 MT1E RSPH3 SEMA3E USH1C FOSL2 POTEF SMAD7 FAM171B HRK TMEM37 TMOD1 DENND3 SYPL2 RAB32 PRKAG2 PAPPA CASP7 PDLIM3 NOS1AP LINGO1 ADRB2 SYTL2 ADD2 CRYBA2 NKD1 FJX1 EXOC6B EFHD1 ZDHHC23 LRRC1 MORN1 REPS2 SESTD1 CEP126 EFNA2 CELSR1 CACNA2D3 DYNLT2B ITIH5 SDC2 MPST SLC30A3 GNAZ JAKMIP2 PPP2R3A CYS1 FABP5 OAF LMCD1 IFNLR1 GPX8 MCF2L BMP6 PHF21B KCNJ11 TBX3 DYNC2H1 MYO3A RASL10B TUBB2B DIP2C PEG10 LGSN CLEC11A TEX19 CPNE2 SPA17 SH3GL3 ROBO3 ANKRD29 MT2A FST TSPAN18 C3orf80 FAM120C CLEC4M KHDRBS3 HIVEP3 KLK7 CORO6 CCDC80 MT1X TTN ISG15 KLHL30 FAM229B PLXNC1 ASIC3 NEBL SLC27A6 C2orf72 INA CD82 KLF13 TAP2 MAPT WIPF3 CCDC62 DENND11 ACOXL PRR35 FAM181B MEIS3 IFT27 SPATA13 AXIN2 EYA4 RTKN2 NEO1 MET MYO5B OLFM2 ZEB1 KCNC1 KRCC1 DOCK4 SIRPA FGF9 CAV2 KIF1A CDYL2 FXYD6 CDHR1 IL6ST SH3RF1 NFE2L3 IL17D FAM81A CAMK1D NDRG1 SLC41A2 ID2 IGFBP4 FYN CYP4V2 TRPV4 RASAL2 ADAP2 PIK3AP1 SULF2 SH3KBP1 LOXL4 PRG2 PIP5K1B GPR68 TENM1 PRTG COL14A1 ZCWPW1 ARL4D HLA-C FRAS1 SATB1 CGNL1 EPB41L4B HOMER3 GADD45G OSBPL1A GINS4 PLAT ABTB2 ABAT SLC39A11 CLMN PITPNC1 SRGAP1 AMPH POU2F2 AKAP13 EVI5L NFASC CTDSPL MAN1C1 PDP1 EPOP UBE2QL1 RASGRP2 FOXD1 TMEM51 PPARG CMTM8 RPS6KA2 LDLRAD4 IFTAP SGK1 ABCA1 PPARD GDAP1 B4GALT6 BIN1 GAP43 PKDCC NMUR1 CLU DMBX1 CYP2S1 DNAAF11 LIPG TMEM121B ANKH ZDHHC14 GREB1 ITGA2B PLK5 ATP1B1 STXBP1 FHL2 EMILIN2 ELK3 SLC16A10 PREX1 TSLP BCAM MT1G CHRNA7 SGSM1 CLIP4 KLHL22 PPIC DNAH6 PXDC1 PTPN14 GLI2 PAQR8 C11orf96 TTC39C DMKN FAM178B DLGAP3 PRNP SLC6A19 GABBR2 FAT1 ALPK2 P2RY11 COL5A2 SPATA31C2 POPDC3 COL15A1 ENPEP NPTXR SYNM PLEKHA6 PNMA3 FLT4 PVR JPH1 KLF7 BEND7 FMOD NEDD9 F3 CELF2 RHBDF2 BCL11A DISC1 PTPRR SYT7 PDK4 CAMSAP3 BATF3 PYGO1 HSPA12A RBKS MTUS2 STRA6 CABLES1 ENC1 PCSK5 SNX10 SH3BP4 COL23A1 LHX5 BTNL9 FRMD6 MYO18B MAP7D3 MESP1 AQP1 FBXL18 CLEC4G CCNJL MYH14 PLA2G6 PFN2 SYP NOTCH3 IL11RA GJA5 TENT5A CRYM A4GALT CASZ1 UBXN10 MPP2 DEUP1 RNF182 ARHGAP26 COL6A3 TSPAN5 WDR72 NHSL1 POLN CHP2 PMEPA1 DGAT2 MFAP3L MAGEH1 GLCE CASK PERP STC1 RNF144B TTLL1 CLDN10 LAMC1 KLHL13 AFF3 PODXL FOXO3 CCDC15 KBTBD11 PLEKHG5 LGALSL PARP9 FBLN1 AIF1L DPYSL4 C3orf70 SLC35E4 FBXW8 MEX3B SLAIN1 LOXL1 CEACAM1 ANKRD6 NR2F1 ADORA2B HAS1 KCNH5 TFCP2L1 TCIM AKT3 TSPOAP1 BEX2 FCER2 SYT13 SHE CDKN1A DERL3 DLX4 ACBD7 MATCAP2 NPTX1 LHFPL6 ZNF425 IGDCC3 CACNG8 HPCAL4 HBD CCDC171 TMSB15A CEP83 APOBEC3D GRAP2 EFNB1 SERPING1 TMPRSS4 RORA TIAM1 GPR155 POPDC1 PDE9A RAB39A FZD1 TMEM170B PRDM6 SMCO4 GRAMD2B KRT222 SLC16A9 CCSAP ELOVL3 BACH2 MVB12B H6PD ADAM22 ALPL ZNF438 NREP TMEM163 LHFPL2 FGD4 ZFHX3 PDK3 SMARCB1 IL17B SVOP KIAA1671 CD40 ZFHX2 SCD5 ELOVL7 KLHL3 TFAP2C ITGA2 GAD1 SPARC TRIOBP PANX2 GFOD1 PSD3 SDC1 TRIM26 ITGA9 SSH1 RCAN3 CCDC141 FHIP1A GCNT1 PAG1 FNDC5 SAXO6 ARL4C SLFN11 DTNB LTBP1 KLHL29 DAB2 ABCA3 NRGN RARB PPP1R13B ARAP3 PAIP2B ANKRD44 ALX4 ACVR1C PTPRU WNT5B EML1 PLCH1 ENPP1 NRXN2 DUSP23 MANEAL TPST1 TSACC CHGB HIVEP2 HLA-DRB1 CCDC191 ITPRIPL2 MPP7 CD207 TMEM38A KLF5 SLC1A4 CTSV TCEAL8 STK39 RELL1 GJA1 BTBD9 NCS1 ADSS1 EFNA5 HS1BP3 TMEM178B SCRT2 DSP ALOX5 PPFIBP2 RTN4R WWC1 EPHB2 CXCR4 GATA6 XG SDSL MCOLN3 NTN1 APBB1 SLC8A2 CYP2F1

Column: EMS157168-supplement-Supplementary_Tables_1_7.xlsx-Supplementary_Table_4-Unnamed_12; EMS157168-supplement-Supplementary_Tables_1_7.xlsx-Supplementary_Table_4-Unnamed_13
Caption: IFN-γ induced activation of bivalent MHC-I genes (Fig. 1b/c, Extended Data Fig 2a/b & **Supplementary Tables 1–3**)
Genes (5): ZFYVE28 GPD2 TBXA2R RNF157 RUNX2

Column: EMS157168-supplement-Supplementary_Tables_1_7.xlsx-Supplementary_Table_4-Unnamed_14
Caption: IFN-γ induced activation of bivalent MHC-I genes (Fig. 1b/c, Extended Data Fig 2a/b & **Supplementary Tables 1–3**)
Genes (46): RASGRP2 EVI5L RABAC1 PLAT ACRBP DDR2 CNN1 FIBCD1 MT1G LINGO1 CLEC11A MS4A3 TRIM26 PCOLCE EMP2 ENO2 HLA-C ADRA2C OAS3 EEF1A2 TINAGL1 APOE PTPRU LRRC4B FAM178B CKAP4 LPCAT1 CPT1A DHRS2 SCG3 TAP2 MAPT ID2 TAC3 UNC5B ACTL8 ADD2 ASPNAT TLE2 APLP1 DUSP9 ATP6V0E2 CLEC4M ID3 HLA-B MT2A

Column: EMS157168-supplement-Supplementary_Tables_1_7.xlsx-Supplementary_Table_4-Unnamed_15
Caption: IFN-γ induced activation of bivalent MHC-I genes (Fig. 1b/c, Extended Data Fig 2a/b & **Supplementary Tables 1–3**)
Genes (47): OAS3 TAC3 DDR2 UNC5B EVI5L TLE2 ACRBP ASPNAT CLEC4M FIBCD1 MS4A3 DUSP9 MT2A HLA-C APLP1 NOX5 LINGO1 PTPRU RASGRP2 EMP2 ID3 ADD2 ID2 FAM178B HLA-B LPCAT1 MAPT CNN1 ATP6V0E2 TINAGL1 APOE ENO2 EEF1A2 SCG3 MT1G ADRA2C CPT1A TAP2 CLEC11A PCOLCE TRIM26 CKAP4 DHRS2 PLAT ACTL8 LRRC4B RABAC1

Column: EMS157168-supplement-Supplementary_Tables_1_7.xlsx-Supplementary_Table_5-Supplementary_Table_5_Gene_list_intersection_of_CRISPR_Screen_and_RNA-seq_results
Caption: IFN-γ induced activation of bivalent MHC-I genes (Fig. 1b/c, Extended Data Fig 2a/b & **Supplementary Tables 1–3**)
Genes (605): TMEM145 ACRBP FBLN2 ABAT GNAZ CMTM8 COL6A1 SLC16A10 NXPH4 COL18A1 CRISPLD2 IFI16 EPB41L1 CASK FITM2 IGF2BP2 CD3D NR2F1 TMSB15A FAM20C DGAT2 EMID1 ST8SIA1 GNB5 PLEKHA1 ANKRD55 SEMA3F DENND11 CELF2 ANXA6 TLN2 RASAL2 SDC3 FXYD6 PLXNA2 TMEM156 DEPDC7 CALCOCO1 TLE6 MBOAT2 SAT2 ENG ALDH3A2 FAT1 TIPARP MEIS3 DMBX1 EMP2 ELAPOR1 PCDH1 ZNF541 KLK13 IFIH1 DPF3 EPB41L4A NAP1L2 ACACB IFITM2 IL10RA LAMB1 COL1A1 DDR2 CD69 LVRN GRAP2 ACP6 CGN APOE GSTM4 MT2A PLCL1 CCND1 TMEM51 CALB1 YPEL3 MYEOV LPCAT1 HLA-C IFIT3 MAFA PAGE1 CD53 ABHD17C CNST CKMT1A CLEC11A PCLO FOSL2 PLK5 DBP IGSF10 SGK1 METRN GSTP1 ZFPM2 CASP4 SLC30A1 GNAQ FEV DHRS2 SNPH ST3GAL6 PIK3IP1 GMFG HTR4 PGLYRP4 NAV2 CFLAR FIBCD1 TRIB2 IFI6 TXNRD3 PBX1 SLC6A19 FGF2 CAMSAP3 SNCG AIF1 ZFHX2 EXOC6B LINGO1 CAVIN1 DAB2IP KIT CLGN UBE2E2 ENO2 PCSK5 CREB5 SLAMF7 VCAN CHAC1 DUSP23 LYRM9 RGS16 TF ABCA2 EFNA2 GRHL1 MYH14 TNS2 FAIM2 RTN4R FGFR1 DNAJB2 MAGEC2 FAXC NFATC4 CAPN5 GBP2 SYNE2 FAM181B ECHDC2 HES7 RFK MINDY4 AFAP1 HRK RAB3D GXYLT2 WDR31 SACK1A SEZ6L2 PDK4 RGS10 PHF21B DMKN ABHD4 SEMA3E FN1 VIL1 C12orf75 ARL4D TP53I11 NRTN STAT5A SLC2A3 WNT5B STC2 SMAD7 INHA AFF3 CERS4 BCL2L11 FUT8 ACOT11 AHNAK TRPM2 GPR153 TANC1 CACNA1A RASGRP2 FZD1 ALAS2 MORC4 TNFSF10 ARHGAP18 ZNF358 KLHL24 FSBP EPS8 FCGR2B MRNIP UNC13A RTL6 PREX1 IDS RASEF HES1 DHRS9 TBXA2R RUNX2 PIR CTSL ABCG2 MAGI1 CCRL2 TRIM2 CD9 SERPING1 PGAP3 CKAP4 S100A10 PRDM9 FAM43B CRYBA2 MS4A4A NRL TMC7 RASGEF1C ANGPTL4 KCNN1 AXIN2 TCF15 CLDN11 CPLX1 ZFYVE28 HEPACAM2 LYST PROCR PAGE2B TINAGL1 PPIC AKT3 F2RL3 OAT CAB39L MPP2 CERS1 LHX5 CMTM6 BBS2 FKBP5 EPB41L2 INPP5J PORCN CDK5R2 SYK RNF182 LRP1 SMARCD3 RPP25 HACD1 MET TLE2 PKLR ASPH SPARC POU3F2 NOSTRIN ITPRIPL2 FOXD1 DUSP9 TFEB SELENOM DDX53 NARF CAVIN2 CTSF ACSM3 ULBP1 ADGRV1 ALOX5 PHF11 TAP2 CFAP95 GM2A SEMA7A WASF3 SGIP1 RAB3IP WDR54 DYNC1I1 HPCAL4 SLC29A4 IGFL2 GP6 ABHD6 LOXL2 COL15A1 SIRPA PAQR8 ACVRL1 NECAB1 KRCC1 MAPK4 DZIP1 EEF1A2 BTNL9 ZNF467 SLC35G2 HEY1 ASIC1 TSPAN5 KCNJ4 TCEAL8 MT1E AHNAK2 AR PLAT PSIP1 ASPNAT HLA-B STK39 CLDN10 DOCK8 BEND7 CHST3 C3 ART5 BEX2 CHN1 GPC2 TMEM44 NNMT MYH6 FAM111A SMAD9 TMSB4X CRYBG1 TNFSF9 SSC4D CD84 PVR KLHDC8A ARHGAP6 TMEM86A PPOX PLAAT3 DIAPH1 TCN1 UNC5B TPD52 IFTAP CASP7 EVI5L TRNP1 HOXD8 DZIP1L ATP6V0E2 RSAD2 FAM107B ZDHHC2 ARHGEF16 DGCR6 ERMAP TEX19 CELF5 CPQ P2RY11 CPT1A GATA3 FAM133A UBE2L6 RAB11FIP3 ARHGAP22 IL1R1 HBZ P3H3 CEP85L ACP5 ADRA2C VSIR SYT10 ID3 RAB3B CNN1 MS4A3 PLB1 VSIG2 MAPT TCEAL9 C1orf74 LMOD1 ELOVL2 IGFBP5 RHCE LRRC4B DNAH5 ANXA3 RNASE1 SLC5A5 GPRC5C SESTD1 PLEKHA4 PAPPA CCDC80 PDK3 TAC3 PGAP1 TYROBP MEF2C GCNT1 RELN TRIM26 FSTL3 TNFRSF19 KEL CAMK2N1 SYCP2 TNFRSF14 TUBA1A PRTG HLF GNG7 CCDC15 TMEM198 OAF PCK1 LHFPL6 NRGN GLUD2 ADAM22 WDR72 DDX60L TRIM7 CDK14 INSR SMAGP EFNA1 ZNF438 TMEM74B EPGN CLEC4M ZYG11A CACNA2D2 FOXO6 RIMS3 SLC16A9 SEMA6A CCNJL ASAH1 PRNP FAM229B MOCS1 IL40 SHC2 USP18 COLGALT2 PANX2 GPD2 LRRC2 ARL4C BMP6 TAFA2 NDRG1 PEG10 PTPRC IRF1 RENBP HSPA4L ADD2 ACE MAGEH1 FOXA2 CITED4 IL2RG FBLN1 PITPNC1 WWC2 IKZF3 TMA7B TRIM71 HDC MUC4 DHRS4L2 LRP12 FAM178B FERMT3 STC1 DUSP16 DGKH MYLIP LRRN3 GATA6 ADAM19 AIG1 NPDC1 CYP2S1 DPYSL5 MAPK8IP2 AQP1 ACSL6 FNDC4 OAS3 CLEC2B AQP10 MAGI3 CKMT1B PRKAG2 APBB1 FAXDC2 ANKRD33 HOMER3 PLAGL1 GSTA2 STXBP1 MSRA RABAC1 GDA ALPK2 OR2W3 DEPP1 CCDC146 SUSD6 SLC36A4 TRPS1 BMF EREG COL25A1 PCOLCE SCG3 BEX4 GPX8 NIBAN1 ENC1 TMPRSS4 SLC4A7 PIK3R1 SLC39A8 MOSPD1 SLC44A1 CCR10 RBM20 TBC1D8B BAMBI PIP5K1B TCEAL7 CXADR CYTIP LAMC1 TMEM116 SLC68A1 DPYSL2 CRYM PPM1L MARCHF2 ATP8B1 SULT1A2 PDLIM2 PHGDH ZNF703 PPP1R3C S100A13 PRXL2B RAB31 FERMT2 GAL3ST4 SLC7A8 LIN28A SOX6 NOTCH3 SHFL ACSF2 CYP3A5 APLP1 ID2 SORD ZDBF2 MT1X CPNE2 KHDRBS3 STRA6 ACTL8 NDRG4 CA11 ITGB5 KCTD17 CHI3L2 PHACTR1 BTG1 GULP1 PROX1 CA1 GAA MAP7 UPP1 MT1G MYO3B FAM222A LGALS3BP IRS1 C3AR1 PTPRU RNF157

Column: EMS157168-supplement-Supplementary_Tables_1_7.xlsx-Supplementary_Table_5-Unnamed_1
Caption: IFN-γ induced activation of bivalent MHC-I genes (Fig. 1b/c, Extended Data Fig 2a/b & **Supplementary Tables 1–3**)
Genes (605): INHA RFK PDLIM2 SNPH PPP1R3C INSR MORC4 DEPP1 STK39 DZIP1L LRP12 TNFSF9 CYP3A5 ZFPM2 NPDC1 ANXA6 MS4A3 NAV2 WDR31 IKZF3 LOXL2 TRIM26 CDK14 PRDM9 ALOX5 FAM133A UBE2E2 MUC4 TUBA1A FAM20C CCNJL GPRC5C AXIN2 STC1 PHGDH HLA-B ERMAP OAT SGIP1 ELOVL2 TNS2 SLC16A10 LHX5 APLP1 TMSB4X CCDC80 MYLIP SNCG CCND1 FSTL3 FAIM2 RASAL2 EPB41L1 LYRM9 COL25A1 PPM1L ACP6 HDC ST8SIA1 LRP1 FERMT3 ZNF438 FZD1 CD69 CTSL AFAP1 SEMA3F GNAQ ASIC1 CAVIN2 SULT1A2 FN1 PSIP1 KLHL24 NR2F1 CXADR GNB5 CASP4 FKBP5 ADAM19 MEF2C PAQR8 CEP85L MOSPD1 DHRS4L2 GSTA2 LAMB1 SAT2 BEX4 TNFRSF19 IDS TP53I11 PAGE1 NFATC4 CTSF DZIP1 PIP5K1B GNG7 CHST3 IRF1 RNF182 VCAN CMTM6 CLDN11 SOX6 PTPRC TNFRSF14 MAGEH1 STRA6 PROX1 PPOX P3H3 ABHD17C DHRS9 COL18A1 IL10RA EPS8 SYNE2 CD9 SMAD7 KCNN1 ZDBF2 CPLX1 HSPA4L CALCOCO1 MAGI1 PTPRU DHRS2 MBOAT2 PKLR PANX2 CKAP4 RAB11FIP3 NOX5 HOXD8 UNC13A TBC1D8B LAMC1 FAM107B GSTP1 TMEM116 CHI3L2 ZFYVE28 PBX1 SLC16A9 PCOLCE FGF2 RASGEF1C PITPNC1 ART5 TLE6 NRTN TRIM2 ARHGAP6 DAB2IP ASPNAT ELAPOR1 ARL4D NECAB1 NOSTRIN KIT MET PLXNA2 DGCR6 EVI5L RAB3D TMEM198 UBE2L6 MAPK8IP2 CLEC2B SLC35G2 ACACB MAGEC2 S100A13 GDA SHC2 HOMER3 GABRQ OAS3 STXBP1 INPP5J ZNF541 GSTM4 PIR LMOD1 KLHDC8A BTNL9 ACSF2 HES7 AKT3 NNMT RGS10 IRS1 IL40 FIBCD1 LINGO1 PLAAT3 BTG1 ID2 MAPK4 HACD1 HEY1 TRPS1 IFI16 CACNA2D2 TCN1 MYO3B MT1E IL2RG FOXD1 P2RY11 GLUD2 SLC2A3 ENG IGSF10 SEZ6L2 ARL4C ANXA3 SUSD6 TNFSF10 C1orf74 CASK GCNT1 DNAJB2 DDX53 PPIC ACE PRNP DPYSL5 ECHDC2 PHACTR1 TMC7 WDR72 STC2 TFEB SLC7A8 LHFPL6 ENC1 CNST GM2A ASAH1 CAMK2N1 GPX8 CKMT1A AFF3 ABCA2 TMEM44 FAM43B C3 FBLN2 ATP6V0E2 SPARC VIL1 NXPH4 EPB41L4A KCNJ4 PEG10 CCDC146 DPF3 CA1 SIRPA MRNIP SHFL ABAT F2RL3 GRAP2 FAXC RTN4R NRGN SLC4A7 CLDN10 MYH6 SCG3 SYCP2 FUT8 DUSP23 DGAT2 EPB41L2 TRNP1 CLEC4M CPQ BBS2 RGS16 RIMS3 CA11 KRCC1 TF NOTCH3 TXNRD3 TIPARP CD84 ZNF358 FNDC4 SGK1 GAA IGF2BP2 TRIM7 SYT10 STAT5A LGALS3BP SLC5A5 MAFA PLAGL1 PIK3R1 SLC6A19 BAMBI FAM222A ADD2 LYST HPCAL4 CAPN5 CYP2S1 ASPH LPCAT1 DENND11 PLEKHA1 SSC4D PLCL1 SMAD9 ABHD6 SLC29A4 YPEL3 RUNX2 FAM111A SLC30A1 SORD PRKAG2 KHDRBS3 CCDC15 CELF5 METRN SYK DDX60L FCGR2C TRIM71 CNN1 HBZ DUSP16 POU3F2 ANKRD55 PREX1 DDR2 IL1R1 SERPING1 TMEM51 RPP25 CDK5R2 SLC44A1 ACRBP MAP7 AHNAK2 SEMA7A PDK3 PLB1 TBXA2R CHN1 FOSL2 PCK1 FAM181B DIAPH1 RELN S100A10 ENO2 GMFG NAP1L2 RAB31 TCEAL9 CPT1A AQP1 ZFHX2 FSBP TINAGL1 ID3 RNF157 EPGN TRIB2 PHF11 MAPT TAP2 BMF APBB1 IFITM2 TPD52 WASF3 ATP8B1 OR2W3 HTR4 KLK13 CAB39L PHF21B CLEC11A CALB1 GXYLT2 AHNAK ABHD4 TMEM156 IFTAP ADAM22 CLGN NDRG1 PRXL2B FERMT2 ADRA2C ZDHHC2 FOXO6 FAM229B FITM2 PRTG BCL2L11 PGAP1 CRISPLD2 ABCG2 MT1G MOCS1 TMEM86A SLC39A8 RTL6 NRL TLN2 SEMA3E TMEM145 PVR ITPRIPL2 RASEF DNAH5 FAT1 RHCE AIF1 GATA6 KEL BEND7 MINDY4 EEF1A2 MSRA TAC3 ZYG11A APOE GNAZ DYNC1I1 CITED4 WNT5B ULBP1 GATA3 HLF IGFBP5 ACP5 TLE2 VSIR FXYD6 TAFA2 DGKH MYH14 TYROBP ADGRV1 RAB3B SEMA6A EREG DBP LIN28A ACTL8 PAPPA PCDH1 GPR153 ACOT11 EMP2 HRK CAMSAP3 CAVIN1 PLEKHA4 EMID1 ARHGAP18 GPC2 EFNA2 GRHL1 PGAP3 BEX2 PCSK5 SMARCD3 UPP1 RASGRP2 EXOC6B ANKRD33 FGFR1 PORCN DPYSL2 UNC5B RNASE1 LRRC2 TCEAL7 NARF DEPDC7 COL6A1 CPNE2 CHAC1 ARHGEF16 FOXA2 GPD2 BMP6 GP6 RAB3IP SLAMF7 CFAP95 ACSM3 MARCKS RBM20 PAGE2B C12orf75 EFNA1 ITGB5 TCF15 RENBP VSIG2 PGLYRP4 ACSL6 ZNF467 IFI6 TRPM2 MT1X FBLN1 LRRC4B RABAC1 TCEAL8 ZNF703 CELF2 OAF CASP7 PLK5 CD53 MYEOV HES1 CERS1 PDK4 AR IFIT3 CYTIP PLAT COL1A1 PIK3IP1 SACK1A WDR54 HEPACAM2 PROCR COLGALT2 CCRL2 CGN SESTD1 CMTM8 NIBAN1 TMPRSS4 FAM178B RSAD2 CERS4 CFLAR IGFL2 MEIS3 DMKN MPP2 NDRG4 MAGI3 FCGR2B CRYBA2 CREB5 TSPAN5 MT2A DOCK8 IFIH1 SMAGP ANGPTL4 ARHGAP22 CRYM SDC3 ALDH3A2 PCLO TANC1 GBP2 CD3D GAL3ST4 AIG1 WWC2 ARHGAP23 CKMT1B DUSP9 HLA-C FAXDC2 CCR10 GULP1 TMSB15A USP18 KCTD17 TEX19 ST3GAL6 FEV ACVRL1 SLC68A1 ALAS2 AQP10 MS4A4A C3AR1 SLC36A4 LRRN3 DMBX1 ALPK2 CACNA1A TMEM74B COL15A1

Column: EMS157168-supplement-Supplementary_Tables_1_7.xlsx-Supplementary_Table_6-Supplementary_Table_6_qRT-PCR_primers
Caption: IFN-γ induced activation of bivalent MHC-I genes (Fig. 1b/c, Extended Data Fig 2a/b & **Supplementary Tables 1–3**)
Genes (6): HLA-B HLA-C TAP1 MEF2C NLRC5 GAPDH
